Paper: PMC8932110
Source: Rummagene, which extracts columns of genes from supplementary tables. Genes are given as human symbols even where the study used another organism, and not in the table's order.

Column: 12943_2022_1547_MOESM3_ESM.docx-0-Item; 12943_2022_1547_MOESM3_ESM.docx-1-Name; 12943_2022_1547_MOESM3_ESM.docx-2-Name
Caption: UCSC Genome Browser Database (http://genome.ucsc.edu/). Seven potential transcription factors that regulate ERRα including CTCFL, PLAG**1**  Additional file 3: Table S1. Potential transcription factors were identified using the UCSC genome browser tracks in homo sapiens (hg38) for all profiles with a track score cutoff of 650 which equals P < 0.000001. Table S2. JASPAR database was used to predict possible transcription factor binding sites with Matrix ID, relative binding score and strand (with 90% cutoff). Table S3. The number of predicted transcription factor binding sites in the ERRα promoter region were counted
Genes (7): CTCF, CTCFL, KLF16, NRF1, PLAG1, SP1, SP2
